Paper: PMC11908104
Gene lists read by software from the paper's tables and supplementary files (Rummagene). Names were converted to human gene symbols, whatever the organism studied; row order is not kept.

Column: 12967_2025_6350_MOESM1_ESM.pdf-2-Gene_name
Genes (12): ATF4, CDC42, HSP90AA1, HYOU1, MMP28, MTA1, PSMB6, QRICH1, RAB7A, S100A7, SLC2A14, STIP1
